Paper: PMC12882964
Gene lists read by software from the paper's tables and supplementary files (Rummagene). Names were converted to human gene symbols, whatever the organism studied; row order is not kept.

Column: 10528_2025_11087_MOESM1_ESM.docx-0-Gene
Genes (37): SP6 AMELX ENAM AIRE COL17A1 FAM20A WDR72 CLDN19 AMBN RELT TSC1 KLK4 PEX26 AMTN LAMC2 ARHGAP6 STIM1 MMP20 CLDN16 PEX1 ITGB6 RAI1 SLC24A4 LAMA3 FAM20C LAMB3 GPR68 TSC2 TP63 MSX2 ORAI1 PEX2 SACK1H TGFBR2 DLX3 GALNS LTBP3

Column: 10528_2025_11087_MOESM1_ESM.docx-0-Type_of_AI
Genes (18): DLX3 ODAPH MMP20 AMTN SACK1H ACP4 RELT SP6 FAM20A GPR68 ENAM ITGB6 WDR72 AMBN AMELX AR KLK4 SLC24A4

Column: 10528_2025_11087_MOESM1_ESM.docx-0-Inheritance
Genes (7): PORCN TGFBR2 COL7A1 ATP6V1A SLC13A5 AR ROGDI

Column: 10528_2025_11087_MOESM3_ESM.docx-0-Gene
Genes (17): DLX3 ACP4 KLK4 AMTN ENAM SACK1H RELT LAMB3 MMP20 SLC24A4 AMELX GPR68 FAM20A ITGB6 SP6 WDR72 AMBN
